Paper: PMC12580877
Gene lists read by software from the paper's tables and supplementary files (Rummagene). Names were converted to human gene symbols, whatever the organism studied; row order is not kept.

Column: CAS-116-2959-s004.pdf-0-20; CAS-116-2959-s004.pdf-0-15
Genes (30): AHNAK, CASP8, CDKN2A, COL11A1, CSMD3, DMD, DNAH5, DST, FAM135B, FAT1, FAT3, FLG, HUWE1, KMT2D, LRP1B, MUC16, NOTCH1, NSD1, PAPPA2, PCLO, PIK3CA, PKHD1L1, RELN, RYR2, SI, SYNE1, TP53, TTN, USH2A, XIRP2

Column: CAS-116-2959-s001.pdf-0-Symbol
Genes (34): ABCD3, ABI3, ACE, ACP5, ALKBH7, ANKRD44, APBB1IP, APOBR, AREG, ARHGAP4, ARL6IP4, ARMH1, ATP1B1, ATP2A2, C12orf57, C1GALT1, C1orf162, C2, CALCOCO2, CBLB, CCND1, CD2, CD247, CD27, CD38, CD3D, CD3E, CD3G, CD4, CD48, CD52, CD55, CD7, CD82

Column: CAS-116-2959-s001.pdf-1-CD84
Genes (37): CD8A, CD96, CIITA, CKLF, CLEC7A, CLEC9A, CMIP, CNPY3, CORO1A, CPVL, CRIP1, CSRNP1, CTLA4, CXCL10, CXCL13, CXCL9, CYBC1, CYP51A1, DDX21, DNAJA2, DNAJB12, DOCK10, DOCK2, DTNBP1, EDARADD, EID1, EIF3A, ELOF1, ENC1, ENTPD1, EVI2A, EVI2B, EVL, FDX1, FMNL3, FYN, GBP5

Column: CAS-116-2959-s001.pdf-2-GIMAP4
Genes (35): GIMAP7, GLIPR2, GMFG, GNG10, GPAT3, GPRIN3, GSDMD, GZMA, GZMB, GZMK, HAPLN3, HCLS1, HCST, HDC, HSD17B12, HVCN1, ICAM3, IFI30, IGFLR1, IKZF3, IL16, IL2RG, IL32, IRF1, ITGAE, ITGAL, JAML, KLF10, LAG3, LAPTM5, LAT2, LCK, LCP2, LDLRAD4, LGALS2

Column: CAS-116-2959-s001.pdf-3-LIMD2
Genes (35): LONP2, LSM4, LST1, MAFF, MCL1, MPEG1, MT1X, NCF1, NCKAP1L, NDUFA11, NDUFA9, NKG7, NLRC5, NR1H3, OTULINL, PAG1, PARP12, PARVG, PGD, PHLDA1, PIK3R5, PIN1, PLCG2, POMP, PRKAR1A, PSTPIP1, PTPN22, PTPRC, R3HDM4, RAB11B, RAB24, RALY, RASGEF1B, REX1BD, RNF19A

Column: CAS-116-2959-s001.pdf-4-RPL21
Genes (36): NCOR2, RPL4, RPS17, S100A4, SBDS, SEPTIN1, SLAMF7, SLAMF8, SLC19A2, SLC25A5, SMAP2, SNX9, SPOCK2, STAT5A, SUSD3, TBC1D10C, TBCB, THEMIS2, TIGIT, TM9SF2, TNFRSF4, TNFRSF9, TP53INP1, TRAPPC5, TSEN54, TXNRD1, UBAC2, USP10, VAMP5, VASH1, VPS36, WAS, WIPF1, YIF1B, ZAP70, ZHX2

Column: CAS-116-2959-s001.pdf-5-Gene
Genes (18): ACP5, AREG, C1GALT1, CALCOCO2, CCND1, CD38, CD55, CD7, CD82, CLEC9A, CNPY3, CPVL, CSRNP1, CTLA4, CYBC1, DDX21, DNAJB12, EID1

Column: CAS-116-2959-s001.pdf-6-Gene
Genes (17): ENC1, FDX1, GNG10, GPAT3, GPRIN3, JAML, LCP2, LDLRAD4, MAFF, NDUFA9, NKG7, PAG1, PGD, POMP, PRKAR1A, R3HDM4, RAB11B

Column: CAS-116-2959-s001.pdf-7-Gene
Genes (15): RASGEF1B, RPL21, RPS17, S100A4, SLC19A2, SLC25A5, SMAP2, TM9SF2, TNFRSF9, TXNRD1, UBAC2, VPS36, YIF1B, ZAP70, ZNF385A
